Paper: PMC6985141
Source: Rummagene, which extracts columns of genes from supplementary tables. Genes are given as human symbols even where the study used another organism, and not in the table's order.

Column: 41598_2020_Article_58117.nxml--Gene
Caption: included several pivotal genes from the GLI, PTCH, and WNT families and SMO (Table **3**)  Hedgehog pathway genes showing a significant change in expression (P < 0.05) from before to after Vismodegib treatment of locally advanced BCCBMP4GLI1GLI2HHIPLRP2PRKAG1PRKAR1BPRKXPTCH1PTCH2SMOWNT16WNT5AWNT6WNT7BDYRK1B
Genes (16): WNT16, PRKAG1, WNT7B, HHIP, SMO, GLI2, PRKAR1B, PRKX, DYRK1B, GLI1, LRP2, PTCH2, WNT6, BMP4, PTCH1, WNT5A
